Source: Rummagene, which extracts columns of genes from supplementary tables. Genes are given as human symbols even where the study used another organism, and not in the table's order.

Genes (426): ABCA1, ABL2, ACSL3, ADAM10, ADAM12, ADAM17, ADAM23, ADAMTS18, ADAMTS19, AGPAT5, ANK2, ANKIB1, ANKRD11, ANKRD52, ANKS1A, ANKS1B, AP5M1, APP, ARF6, ARFGEF1, ARHGAP21, ARHGEF3, ARID2, ARPP19, ARPP21, ASCL2, ASPN, ATAD2B, ATP10A, ATXN1, ATXN7, AZIN1, BAZ2B, BBX, BHLHE22, BHLHE40, BHLHE41, BICD2, BICRAL, BRWD3, BTBD7, BTF3, C2CD5, CACNA1C, CAMSAP1, CAMSAP2, CAPZB, CARMIL1, CASZ1, CBX8, CCDC171, CCDC6, CCN2, CCND1, CCND2, CCNJ, CCNJL, CCNL2, CCSER2, CDH11, CDH2, CDH20, CDH4, CDK13, CDK2AP1, CDK8, CDKN1C, CELF1, CELF2, CELSR1, CEMIP2, CEP350, CHD1, CHD5, CHSY1, CNR1, COL11A1, COL1A2, COL22A1, COL8A2, COPS2, CPEB2, CPEB3, CPEB4, CPED1, CREBBP, CREBRF, CREBZF, CSNK1G1, CYRIB, DAPK1, DDX17, DDX3X, DDX3Y, DGKH, DIDO1, DLG5, DMRT3, DNAJA2, DNMT3A, DR1, DYRK1A, E2F7, EDRF1, EIF3A, EIF4G2, ELAVL2, ENOSF1, ENOX1, EP300, EPB41L3, EPC1, EPC2, EPHA5, EPHA7, EPS15, ERC2, ERO1B, ESRRG, ETF1, EVX2, EXT1, EZH2, FAM110B, FAM20C, FANCA, FBXO11, FBXO28, FHIP1A, FIGN, FNBP1, FOSL2, FOXP2, FRMD4B, FUBP1, G3BP2, GAB1, GALNT10, GALNT7, GAN, GDNF, GNA13, GNAL, GPR52, GRHL3, GRIN2B, GSK3B, GTF2A1, HECTD4, HGF, HIPK1, HMGA2, HOMER1, HOXA5, HOXA9, HOXD13, HOXD4, HS2ST1, HSPA4L, HSPA8, HUNK, IGF1, INHBA, INHBB, IPO7, ITPR1, ITPRID2, JAG1, JARID2, KAZN, KBTBD8, KCNE4, KCNH7, KCNJ2, KCNQ4, KDM6A, KIAA2013, KIF2A, KLF4, KMT2C, KPNA2, KPNA3, KPNA6, KRT222, LARP1, LARP4B, LCOR, LDLRAD4, LEF1, LHX1, LIN28B, LINGO1, LNPK, LOX, LRCH1, LSM12, MAB21L1, MAEA, MAN2A1, MAP1A, MAP1B, MAP2, MAP3K1, MAP3K9, MAP7, MAPK6, MARK1, MATR3, MBD5, MDN1, MED13L, MEF2C, METAP2, MEX3B, MFSD6, MGAT4A, MICAL3, MIER3, MITF, MLLT3, MMP16, MPRIP, MSTN, MTDH, MTPN, NAA15, NAB1, NABP1, NEK6, NETO1, NHS, NHSL1, NIPBL, NKX2-5, NLGN1, NLK, NOVA1, NRG2, NSD2, NSD3, NWD2, ONECUT3, OSBPL11, OTUD4, PAK2, PAN3, PAX5, PCGF3, PCNX1, PDCD10, PDE4D, PDHB, PELI2, PFKFB3, PGRMC2, PHAF1, PHF20L1, PHF21A, PHF3, PHF6, PHLDB2, PHRF1, PIAS1, PIGG, PIK3R3, PIM1, PITPNC1, PLCB1, PLOD2, PLXNA2, PMEPA1, POM121C, PPIG, PPM1H, PPP2R5A, PPP3CB, PPP3R1, PPP4R1, PRKG1, PRKX, PTEN, PTP4A1, PTPRD, PURA, PWWP2A, RAB11A, RAB9A, RANBP9, RAP2C, RASGEF1A, RASSF3, RBM24, RBM47, RBMS1, RCOR1, RELCH, RFX3, RGS17, RLIM, RNF6, ROCK1, RORA, RPS6KA6, RTF1, RTN1, SACS, SALL1, SBNO1, SCAF8, SCAI, SCAMP1, SCML4, SEMA6D, SENP5, SERBP1, SESN3, SFMBT2, SH3RF1, SHC4, SHH, SHISA9, SLC17A6, SLC24A4, SLC25A16, SLC30A7, SLC35A3, SLC38A1, SLC38A2, SLC45A4, SLC4A4, SLC6A6, SLC71A1, SMAD1, SMARCA5, SNN, SOCS2, SOX5, SOX6, SRGAP1, SRSF11, SSX2IP, ST18, ST6GAL2, STK39, STK4, STRADB, STRBP, STT3B, STXBP5, STYX, SULF1, TAB2, TASOR, TBC1D4, TBL1XR1, TCF12, TCF7L2, TESK2, TET1, TET2, TET3, TFAP2A, TFAP2E, TFDP3, THSD7A, TMCC1, TMEM248, TMEM260, TNFRSF21, TNKS2, TNPO1, TNRC6A, TNRC6B, TNRC6C, TOB1, TP53INP1, TP53INP2, TPPP, TRIB2, TRPC3, TRPS1, TSLIG3A, UBE2D1, UBE2E2, UBE2QL1, UBE3A, UBE4B, UBN2, UBR3, UGT8, ULK1, ULK2, USP15, USP27X, USP3, USP51, USP9X, USP9Y, VDAC1, VDAC3, VGLL4, WAPL, WNK1, XKR4, YPEL1, YWHAE, ZBTB18, ZBTB37, ZBTB7C, ZCCHC2, ZCCHC24, ZDHHC18, ZDHHC6, ZFC3H1, ZFHX3, ZFHX4, ZFX, ZFY, ZNF217, ZNF385B, ZNF462, ZNF469, ZNF516, ZNF598, ZNF608, ZSWIM6
Column: 41598_2024_54915_MOESM3_ESM.xlsx-miR-26a-5p-Ortholog_of_target_gene

Genes (701): ABAT, ABL2, ACTC1, ACTN1, ACVR1, ADAM10, ADAM22, ADAMTS3, ADAMTS5, ADAMTSL2, ADGRA2, ADGRA3, ADGRL3, ADRA2A, ADRB1, AFF4, AGO1, AGO2, AGO3, AGO4, AMER1, AMOTL2, ANGEL2, ANKRD17, ANKRD26, ANO4, AP1S2, AP3M1, AP3S1, APBA1, ARF4, ARHGEF3, ARHGEF6, ARID1A, ARID3A, ARID4A, ARID4B, ARID5B, ARK2C, ARL15, ARL4A, ASXL3, ATAD2B, ATG5, ATL2, ATOSA, ATP2A2, ATP2B1, ATP2B2, ATP6V1C1, ATRN, ATXN1, AZIN1, B3GLCT, B4GALT6, BACH1, BAZ1A, BAZ2B, BBX, BCL11B, BCL2, BCL2L11, BCL6, BCL9, BCOR, BDNF, BECN1, BEND7, BIRC6, BMPR2, BNC2, BNIP3L, BRD10, BRWD3, BTBD10, BTBD7, C8orf44-SGK3, CACHD1, CACNA1C, CACNA1D, CACNB2, CACYBP, CADM2, CALD1, CAND1, CAPZA1, CARS1, CASD1, CBLB, CBX3, CBX8, CCDC178, CCDC6, CCNJL, CCNK, CCNT2, CCNY, CCPG1, CDC37L1, CDH13, CDH20, CDYL2, CECR2, CELF1, CELF4, CEP350, CEP44, CEP85L, CERT1, CFL2, CHD1, CHD7, CHD9, CHIC1, CHKA, CHL1, CHRM3, CHST1, CLOCK, CNKSR2, CNOT6, CNTN4, COL25A1, COL9A3, COPS7B, CPEB2, CPEB3, CPEB4, CPNE8, CPSF6, CRKL, CSNK1A1, CSNK1A1L, CSNK1G1, CTDSPL2, CUL2, CYRIA, DAB1, DACH2, DAG1, DCTN4, DCUN1D1, DCUN1D3, DDAH1, DDX19A, DDX19B, DENND4A, DESI2, DGKB, DGKD, DGKH, DIP2C, DLG5, DLGAP1, DLGAP2, DLGAP4, DLL4, DMD, DNAJC13, DNMT3A, DOCK7, DPY19L3, DPYSL2, DTNA, E2F7, EBF2, EBF3, EEA1, EED, EFR3A, ELAVL2, ELAVL4, ELFN2, ELL, ELL2, ELMO1, ELMOD2, ELOVL5, EML1, EML4, EPB41, EPB41L3, EPC1, EPC2, EPG5, ERC2, ERG, ERRFI1, ESCO1, ESRRG, EVX2, FAM110B, FAM13A, FAM13C, FAM199X, FAM43A, FAM81A, FAM91A1, FBXO34, FGD6, FHIP2A, FIGN, FMC1-LUC7L2, FNDC3A, FNDC3B, FNIP2, FOSL2, FOXA1, FOXB1, FOXD1, FOXG1, FOXO3, FRMD4A, FRZB, FST, FTO, FYN, G3BP2, GABRA1, GABRA5, GALNT1, GALNT2, GALNT3, GALNT7, GAN, GARRE1, GATM, GBP2, GCLC, GDI2, GDNF, GFPT2, GIGYF2, GJA1, GJA3, GLCCI1, GLCE, GLUD1, GLUD2, GNA13, GNAO1, GNAQ, GOLGA1, GOLGA4, GPR26, GRB10, GRHL1, GRIA2, GRK5, GRM5, GSKIP, GTF2H1, GXYLT1, HBS1L, HCFC2, HCN1, HDAC9, HECTD4, HECW1, HELZ, HERC2, HIC2, HIPK1, HIVEP1, HLF, HMGB3, HOXA1, HOXA11, HOXA9, HOXB3, HOXB8, HSPA5, HSPD1, HSPE1-MOB4, HTRA3, IDE, IER5, IGF1R, IGF2R, IL1RAPL2, INHBA, INO80D, IP6K3, IRS1, IRS2, IRX4, ITGA8, ITGA9, ITGB3, ITPK1, ITSN1, JADE3, JAG2, JAKMIP2, JARID2, JDP2, KATNBL1, KCNA4, KCNJ6, KCTD16, KCTD7, KDM3A, KIF16B, KLF10, KLF13, KLHL20, KLHL28, KMT2A, KMT2C, KPNA3, KRAS, LARGE1, LARP1, LATS2, LCOR, LGI1, LHX1, LHX5, LHX8, LHX9, LIMCH1, LIN28A, LIN28B, LONRF1, LONRF3, LOX, LRCH2, LRMDA, LRP6, LRRC17, LRRC8D, LSM14B, LUC7L2, MAB21L1, MAF, MAFG, MAGI2, MAGI3, MAML1, MAN1A2, MAP3K1, MAP3K5, MAP4K4, MAPK8, MARCHF8, MARCKS, MARK1, MARK3, MAU2, MBNL1, MBNL2, MBNL3, MEIS2, MEX3B, MEX3D, MFSD6, MIER3, MKRN3, MMD, MMP16, MOB4, MPPED1, MSANTD3-TMEFF1, MSI2, MTDH, MTTP, MYOM2, NAA25, NAALADL2, NACC2, NADK, NALF1, NAP1L5, NAV3, NCALD, NCAM1, NDEL1, NDNF, NEDD4, NEDD4L, NEFM, NEGR1, NEUROD6, NF1, NFATC3, NFIA, NFIB, NFYB, NHLH2, NHS, NIBAN1, NID1, NKAIN2, NLK, NOL4L, NOVA1, NR2F2, NR3C1, NR3C2, NR4A2, NR5A2, NR6A1, NRBP1, NRG2, NRIP1, NRXN3, NSUN3, NTNG1, NUDT5, NUFIP2, NUS1, ONECUT2, ONECUT3, OTUD6B, OXR1, P4HA1, PACRGL, PALM2AKAP2, PAPOLB, PARP8, PAX3, PAX9, PAXBP1, PBRM1, PCDH10, PCDH17, PCDH20, PCGF3, PCGF5, PDCD10, PDE4D, PDE7A, PDS5B, PDSS1, PDSS2, PELI1, PEX26, PEX5L, PFN2, PGP, PHACTR2, PHIP, PHTF2, PI4K2B, PIEZO2, PIP4K2A, PIP4K2B, PIP4P2, PITPNB, PLAG1, PLAGL2, PLPPR4, PLXNA2, PNN, POLR3E, PPARGC1A, PPARGC1B, PPFIA2, PPM1A, PPP1R12A, PPP1R14C, PPP2R5E, PPP3CA, PPP3CB, PPP3R1, PPTC7, PRDM1, PRDM5, PRICKLE1, PRKAR1A, PRPF40A, PRRX1, PSD3, PTP4A1, PTPDC1, PTPN13, PTPRK, PUM2, QKI, R3HDM1, RAB23, RAB7A, RAB8A, RABGAP1L, RAI14, RALGPS1, RANBP9, RAP1B, RAP2A, RAP2B, RAP2C, RAPGEF2, RAPGEF4, RAPH1, RARB, RASA1, RASA2, RASAL2, RASD1, RASGEF1B, RBFOX1, RCOR1, REEP1, REV1, REV3L, RFX2, RFX3, RFX6, RFX7, RGS17, RGS9BP, RHOB, RIMBP2, RIMS1, RNF220, RNF44, RORA, RPRD1A, RPS6KA2, RPS6KA5, RRAD, RUNDC3B, RUNX1, RUNX2, SACK1G, SALL4, SAMTOR, SATB1, SATB2, SCAF4, SCN2A, SCN3A, SCN8A, SDCBP, SEC23A, SEC61A2, SEMA3A, SEMA6B, SEMA6D, SEPHS1, SEPTIN7, SETD3, SETD5, SETD7, SETD9, SGCB, SGK3, SGSM1, SH2B3, SH3PXD2A, SH3RF1, SHISA2, SHOC2, SIK3, SIRT1, SIX4, SKIL, SLAIN2, SLC25A36, SLC30A4, SLC35A3, SLC35F1, SLC35F3, SLC4A7, SLC5A3, SLC6A6, SLC6A9, SLC7A10, SMAD1, SMAD2, SMAD5, SMAP1, SMARCA5, SNAI1, SNX18, SOBP, SOCS3, SOCS6, SORCS3, SOS1, SOX12, SOX13, SP4, SPAST, SPEN, SPHKAP, SPOPL, SSBP2, SSBP3, SSX2IP, ST8SIA4, STAC, STAG2, STAU1, STIM2, STIMATE, STK39, STOX2, STT3B, STX7, STXBP1, SUPT3H, SYNGR3, TAF4B, TAOK1, TBC1D15, TBPL1, TCF21, TDG, TEAD1, TENM1, TENM3, TENT5A, TET1, TET3, TEX2, TFDP1, THAP12, THBS2, TIA1, TIMM22, TIMP3, TLL2, TMCC1, TMEFF1, TMEM181, TNKS, TNPO1, TNRC6A, TNRC6B, TNRC6C, TRIM33, TRIO, TRIP12, TRPM3, TRPS1, TRRAP, TTBK1, TTLL7, TUBGCP3, TXNDC5, UBE2D2, UBE2D3, UBE2F, UBE2I, UBE2J1, UBE2O, UBE2QL1, UBE2V2, UBE3C, UBN1, UBN2, UGT8, UNC5C, UNC5D, USP15, USP2, USP24, USP47, UST, VAPA, VAT1L, VCF1, VCF2, VIM, VKORC1L1, VPS26B, VSTM4, WASL, WDR1, WDR44, WDR47, WDR7, WWP1, XPO1, XPR1, YAF2, YPEL2, YTHDC1, YTHDF2, YWHAG, YWHAZ, ZBTB10, ZBTB18, ZBTB34, ZBTB39, ZCCHC14, ZCCHC2, ZCCHC24, ZDHHC17, ZFAND5, ZFC3H1, ZFP36L1, ZFP36L2, ZMYND8, ZNF148, ZNF521, ZNF608, ZNF644, ZNF711, ZSWIM6
Column: 41598_2024_54915_MOESM3_ESM.xlsx-miR-30a-5p-Ortholog_of_target_gene

Genes (30): AGO2, BMPR2, CDC50A, CDYL2, DESI2, FGFR3, FZD5, FZD8, GMPS, HOXA1, HS3ST2, HS3ST3B1, IGF1R, KBTBD8, MBNL1, MTMR3, MTOR, NIPBL, NR6A1, NTRK3, PI15, PPP1CB, PPP3CA, SEH1L, SLC44A1, SMARCA5, TAOK1, TRIB2, TRIM71, ZNRF2
Column: 41598_2024_54915_MOESM3_ESM.xlsx-miR-99a-5p-Ortholog_of_target_gene

Genes (828): AAK1, ABCA1, ABHD17A, ABL2, ABR, ACBD3, ACVR2A, ACVR2B, ADAMTS5, ADAMTSL1, ADARB2, ADGRL2, ADGRL3, ADIPOR2, ADORA1, AEBP2, AFAP1, AFF1, AFF2, AGO1, AGO4, AGPAT3, AGPS, AGXT, AHCYL2, AICDA, ALDH1A2, ALG11, ALOX12B, ALOX15B, ALS2, ALX1, AMFR, AMMECR1, ANGPTL5, ANKRD13C, APCDD1, APLP2, APPBP2, AQP4, ARHGAP17, ARHGAP32, ARHGAP6, ARHGEF12, ARL13B, ARL4A, ARL8B, ARMH4, ARRDC3, ASAP2, ASIC4, ASPNAT, ATG3, ATG7, ATG9B, ATIC, ATP11A, ATP2B4, ATP6V0A2, ATP6V1G3, ATRN, ATXN1L, ATXN7, B4GALT1, B4GALT5, BACH1, BAP1, BATF, BAZ1B, BAZ2B, BBX, BCL2, BCL9L, BECN1, BHLHA15, BLTP3A, BMAL1, BMP3, BNIP3L, BOLL, BPNT2, BRD3, BRMS1L, BTF3L4, C17orf107, C17orf58, C19orf25, C1RL, C1orf210, C5orf24, CABYR, CACNA2D1, CADM1, CALML4, CAMK2D, CAPN7, CBL, CCDC149, CCNL1, CCT6A, CD109, CD44, CD7, CDC42, CDH19, CDK14, CDK15, CDK8, CEPT1, CHD2, CHST10, CHST9, CINP, CLCN2, CLIP1, CLK3, CLPX, CLVS2, CNBP, CNOT6, COG1, COL21A1, COL25A1, COL27A1, COL2A1, COL4A4, COL5A2, COL8A1, CPN2, CREB1, CREBBP, CRYBB3, CRYM, CSGALNACT2, CTBP2, CTCF, CTDSPL2, CUL5, CXXC5, DAB2IP, DACH1, DAZAP1, DCLK1, DCP1A, DCUN1D2, DDI2, DDX11, DDX3X, DDX3Y, DEK, DESI2, DIDO1, DIO2, DIP2B, DIP2C, DIPK2A, DMRT2, DNM1L, DOCK4, DOCK9, DOK1, DOK6, DOK7, DONSON, DOT1L, DPY19L4, DST, DTNA, DUSP8, DYRK1A, E2F5, E2F7, EBF1, EBF2, ECSIT, ELF2, EML6, EN2, ENG, ERBB2, ERBB4, ERLEC1, ESR1, ESRRG, ESS2, ETF1, ETFDH, EVI5, EVX2, FAM117B, FAM222B, FAR1, FAR2, FAT2, FBXL12, FEM1C, FER, FERMT2, FGF10, FGF9, FIGN, FILIP1L, FLNA, FMR1, FNIP1, FOXO1, FOXO3, FRMPD4, FRS2, FRYL, FSBP, FYN, GAD2, GALNT11, GALNTL6, GAS1, GATAD2A, GBX2, GDAP2, GFRA1, GHITM, GIT1, GJA1, GJC1, GLCCI1, GLRA3, GPHN, GPM6B, GPR158, GPR37, GPR68, GPX8, GRHL3, GRIA1, GRIN1, GRIP1, GRM1, HACD2, HAPLN4, HDAC9, HIF1A, HIPK1, HIPK3, HIRA, HIVEP2, HMGA2, HMGXB4, HNRNPR, HOOK3, HOXA13, HOXD11, HOXD12, HOXD4, HPS1, HRK, HSPA4L, HTR2C, HUNK, ICA1L, IGF1R, IMPG1, INHBB, INPP5F, INSYN2A, IPO8, IQSEC1, IST1, ITGA6, ITGB1BP1, ITPA, ITPK1, ITPKB, ITSN1, IVNS1ABP, JARID2, JAZF1, JMJD1C, JUNB, KANK1, KAT6B, KCNA1, KCNC2, KCND1, KCNJ2, KCNJ3, KCNK2, KCNMB2, KCNMB3, KCNMB4, KCNQ4, KDELR2, KDM4B, KDM5A, KIAA0930, KIF13A, KIF19, KIF21A, KLF10, KLF11, KLHL17, KLHL28, KLHL31, KLHL4, KMT5B, KPNA3, KPNA5, L3MBTL3, LAMP5, LAPTM4A, LARP1B, LBH, LCOR, LDHA, LGALS3BP, LHX1, LIMCH1, LIMK2, LIN28A, LIN54, LIN9, LMAN2L, LMTK2, LNPEP, LONRF2, LOX, LOXL3, LRCH1, LRIG3, LRP8, LSM14A, LSM14B, LTB4R, LYPLA1, LYRM2, LYST, MACF1, MACROH2A1, MAD2L2, MAMLD1, MAN1A2, MAP7, MAP7D2, MAPK6, MARCHF5, MARCKS, MBNL2, MBP, MBTD1, MCAT, MCC, MCU, MFN1, MIER3, MLLT10, MLLT3, MLNR, MMD, MMP10, MON2, MOSPD2, MPLKIP, MPRIP, MRM3, MRRF, MSMP, MTCL3, MTF2, MTMR10, MXI1, MYEF2, MYO1B, MYOT, N4BP2L2, N4BP3, NAA30, NAGLU, NALF1, NATD1, NCBP3, NDNF, NDRG1, NEGR1, NEUROD1, NFIA, NFIB, NGEF, NHS, NIPBL, NLGN4X, NME1, NOL10, NOL4L, NOVA1, NPEPPS, NPFFR2, NPR2, NR3C1, NR3C2, NR4A3, NR6A1, NRCAM, NRG1, NRG2, NSL1, NSUN5, NTN1, NTRK2, NUMA1, NUTF2, OIP5, OLFML2B, ONECUT1, OPRL1, OR4N2, ORMDL1, OSBPL1A, OSBPL9, OTP, P3H1, PACSIN3, PAK2, PALM, PALM2AKAP2, PAN3, PAPLN, PAPPA, PAQR3, PARP8, PATZ1, PAXBP1, PCDH19, PCDH7, PCDHB16, PCGF3, PCMTD1, PCNX1, PCSK9, PDE4D, PDE7B, PDIK1L, PDPK1, PDXDC1, PEAK3, PER2, PFKFB3, PFKP, PGAP1, PHC3, PHF2, PHLPP1, PHYHIPL, PICK1, PIGW, PIK3R1, PKIA, PLCL1, PLEKHA1, PLEKHA5, PLEKHG3, PLIN4, PLPP6, PLPPR4, PLPPR5, PLS3, PLXDC2, PMEPA1, POLDIP3, POLH, POLR2E, POU6F2, PPARGC1A, PPL, PPM1A, PPP1R9A, PPP2R2A, PPP2R2C, PPP2R2D, PPP2R5C, PPP2R5E, PPP4R2, PPP6R3, PRDM10, PRIM2, PRKCE, PRLR, PRTFDC1, PSD, PSD2, PSEN1, PSME3, PTBP1, PTBP3, PTF1A, PTK2, PTP4A2, PTPN4, PTPRR, PUM1, PURA, PXK, PYURF, RAB11A, RAD54B, RARB, RASA1, RASSF8, RAX, RAX2, RB1CC1, RBBP4, RBM12B, RBM14, RBM27, RBM38, RBM47, RBM7, RCOR3, RELCH, RELL2, RELN, REPS2, RETSAT, RGS7BP, RICTOR, RIMS2, RIMS4, RIOK3, RMND5A, RNF128, RNF13, RNF146, RNF150, RNF166, RNF19B, RNF38, ROCK2, RORB, RPGRIP1L, RPRD1B, RPS6KA2, RPS6KB1, RPUSD1, RRAGD, RRP7A, RSF1, RTF1, RTTN, SACK1G, SAXO1, SCML1, SCML2, SCN1A, SCN2A, SCRT1, SEC24D, SEC61A2, SEH1L, SEMA3A, SEMA3F, SEPTIN11, SERAC1, SERPINH1, SERTAD4, SFMBT1, SGCD, SH3GLB1, SH3RF1, SHANK2, SHB, SHISA3, SIK3, SIM1, SIN3A, SIPA1L1, SIRT1, SIX3, SKIL, SLC12A5, SLC16A2, SLC16A6, SLC23A2, SLC25A26, SLC35F1, SLC39A9, SLC4A7, SLC5A7, SLC6A5, SLC7A11, SLITRK2, SLTM, SMAD3, SMARCE1, SMG6, SMIM13, SMPD3, SMURF1, SMURF2, SNAP25, SNCAIP, SNCB, SNN, SNURF, SOCS5, SOCS6, SORBS2, SOS1, SOS2, SOX5, SOX9, SP8, SPATA22, SPATA2L, SPEN, SPIN1, SPOCK3, SPRED1, SRSF3, SRSF6, STAG1, STARD13, STAU2, STK16, STK26, STOX2, STRBP, STXBP5, STXBP6, SULF1, SUMO1, SUPT3H, SV2B, SYNGR2, SYNJ1, SYT12, TAGLN, TARDBP, TBC1D31, TBL1X, TBL1Y, TBL3, TBX4, TBX5, TCF12, TCF3, TCIRG1, TEAD1, TENT4A, TENT4B, TENT5A, TET1, TET2, TGFB2, TGFBR1, THAP1, THBS1, THBS2, THRB, THYN1, TIAM2, TIMP3, TJP1, TMEM129, TMEM132D, TMEM132E, TMEM151A, TMEM170B, TMEM178B, TMEM222, TMEM38A, TMEM70, TMEM94, TMTC4, TNFAIP3, TNRC6B, TOGARAM1, TOR4A, TOX, TPD52L2, TRIM63, TRIOBP, TRMT61A, TRPS1, TSHZ2, TSHZ3, TSLIG3A, TTC19, TTI2, TUBGCP6, UBD, UBE2R2, UBN2, UBTD2, UNC5A, UPF2, USP10, USP12, USP47, USP49, VANGL2, VAV3, VCAN, VCF1, VCF2, VDAC2, VEZF1, VGLL3, VIM, VPS13B, VPS35, VWA1, WASF3, WDCP, WDR38, WDR47, WT1, WWC1, WWTR1, XIRP1, XRRA1, YBX3, YPEL2, YPEL4, YTHDC2, YWHAH, ZBTB20, ZBTB33, ZBTB45, ZC3H7A, ZCCHC13, ZCCHC14, ZCCHC8, ZDHHC11, ZFAND2B, ZFAND3, ZFP36L2, ZFP62, ZFP69B, ZFPM2, ZIK1, ZMYM2, ZNF100, ZNF107, ZNF117, ZNF141, ZNF154, ZNF177, ZNF195, ZNF217, ZNF225, ZNF226, ZNF24, ZNF25, ZNF250, ZNF254, ZNF256, ZNF264, ZNF28, ZNF285, ZNF292, ZNF302, ZNF319, ZNF322, ZNF350, ZNF415, ZNF419, ZNF43, ZNF430, ZNF431, ZNF439, ZNF468, ZNF471, ZNF480, ZNF487, ZNF492, ZNF514, ZNF525, ZNF528, ZNF544, ZNF548, ZNF550, ZNF551, ZNF561, ZNF578, ZNF584, ZNF596, ZNF605, ZNF606, ZNF607, ZNF615, ZNF616, ZNF625, ZNF627, ZNF630, ZNF655, ZNF667, ZNF669, ZNF670, ZNF671, ZNF675, ZNF682, ZNF691, ZNF701, ZNF705A, ZNF705B, ZNF705D, ZNF705G, ZNF716, ZNF721, ZNF737, ZNF77, ZNF772, ZNF776, ZNF778, ZNF782, ZNF784, ZNF791, ZNF80, ZNF805, ZNF816, ZNF827, ZNF841, ZNF844, ZNF846, ZNF85, ZNF92, ZNF98, ZRANB1, ZSCAN29
Column: 41598_2024_54915_MOESM3_ESM.xlsx-miR-133a-5p-Ortholog_of_target_gene

Genes (926): ABCA10, ABCC5, ABHD13, ACSL1, ACSL6, ACVR1C, ADAMTS13, ADAMTS20, ADAMTSL2, ADGRL3, AFF2, AFF4, AFTPH, AGAP1, AGO3, AGPS, AIDA, AIFM1, AKAP1, AKAP9, ALDH1A1, ALDH1A2, ALDH1L2, ALS2, AMMECR1, AMMECR1L, ANK1, ANKEF1, ANKRD10, ANKRD12, ANKRD62, ANKS1B, ANO4, ANTXR2, AP1AR, AP1G1, APPBP2, ARHGAP12, ARHGAP17, ARHGAP42, ARHGAP5, ARHGEF9, ARL15, ARL8B, ARRDC4, ARSJ, ASAP1, ASB15, ASPH, ASPNAT, ASXL3, ATAD1, ATAD2B, ATF1, ATG4A, ATL2, ATP11B, ATP5MC3, ATP6V1C1, ATP8A1, ATRNL1, ATRX, ATXN1, B4GALT6, BACH1, BACH2, BCAR1, BCHE, BCL11B, BCL2, BCL6, BCR, BDNF, BHLHE22, BICD1, BLOC1S5, BMF, BMP5, BMPR1A, BMPR1B, BMX, BRD3, BRWD1, BTBD3, BTBD9, BTG1, BZW1, BZW2, C10orf88, C1GALT1C1, C6orf62, CACNA1A, CACNA1D, CACNA2D1, CACNB4, CACNG2, CACUL1, CAMK4, CAMSAP1, CAMSAP2, CAND1, CANX, CAPZB, CARD11, CASD1, CAV1, CBLB, CBLN4, CBX4, CCDC171, CCDC28A, CCN1, CCNE1, CCPG1, CCSER1, CCSER2, CDC14A, CDH19, CDH2, CDH7, CDIN1, CDK13, CDK14, CEBPG, CELF1, CELF2, CELSR1, CEMIP2, CEP162, CER1, CFL2, CGRRF1, CHD5, CHIC1, CHN1, CHRM2, CHST11, CHSY3, CIP2A, CISD3, CLCN3, CLCN4, CLK4, CLOCK, CMPK1, CNEP1R1, CNIH1, CNIH4, CNOT6L, CNOT7, COBL, COBLL1, COG5, COL11A1, COL8A1, CPEB2, CPEB4, CPED1, CPT2, CRABP1, CREB5, CREBRF, CRISPLD1, CRTAP, CSDE1, CSF3, CSMD1, CSRNP3, CSTF3, CTBP2, CTDSPL2, CTNND2, CUL4A, CXXC4, CYFIP2, DAAM1, DAB1, DCAF7, DCLK1, DCUN1D3, DHCR24, DHFR2, DICER1, DIS3, DIS3L2, DISC1, DIXDC1, DLG2, DLGAP2, DLL1, DNAAF19, DNAJB14, DNAJC6, DNTTIP2, DPP8, DPP9, DSE, DST, DUSP10, DUSP16, DUSP5, DYNC1I1, DYRK1A, E2F3, EBF2, EDEM3, EDIL3, EDN1, EFNA5, EFNB2, EFR3A, EIF3A, EIF4A2, EIF4H, EIF5A2, ELAPOR2, ELOVL6, ELP4, EMC8, EML1, ENAH, EPHA4, EPHB2, EPN2, EPS15, EPS8, ERBIN, ERC1, ERLIN2, ERN1, ESRRG, ESYT2, ETNK1, ETV3, EXOSC10, EXT1, FAM117B, FAM13B, FAM171B, FAM199X, FAM204A, FAM32A, FAM81A, FBRSL1, FBXO11, FBXO28, FBXO33, FCHO2, FGF10, FGF14, FGF16, FGF2, FGF9, FIGN, FMN2, FMNL2, FNBP1L, FNIP1, FNIP2, FOXA2, FOXC2, FOXD1, FOXN3, FOXO3, FOXP2, FRMD3, FRMD5, FRMPD3, FSBP, FSTL5, FTO, FUNDC1, FZD10, FZD7, FZD8, G3BP2, GABBR2, GABRA1, GABRB2, GABRB3, GAD1, GAN, GAREM1, GDAP1L1, GDF2, GDI2, GID4, GLI3, GLRA3, GLRX5, GLUD2, GNA12, GNAL, GNAZ, GNB1, GNS, GOLGA7, GPR146, GPR158, GPR27, GPR35, GRIA2, GRM5, GRM7, GTPBP2, H3-3B, HACE1, HAND2, HAPLN1, HAUS3, HCN1, HDAC4, HDAC9, HECA, HECTD2, HECTD4, HERC1, HERC4, HEY2, HGF, HHIP, HIBADH, HIPK3, HIVEP1, HK1, HLCS, HLF, HMBOX1, HMGB1, HMGB3, HMGCLL1, HMGN5, HNRNPA0, HNRNPA2B1, HOMER1, HOXA9, HOXC10, HOXD4, HP1BP3, HS3ST3B1, HS6ST2, HSF2, HSPA2, HSPBAP1, HSPE1-MOB4, HTR2A, HTR7, IGF1, IGF2R, IKZF2, IL1RAPL1, ING5, INHBA, INPP5A, INSIG1, INSIG2, INSR, INTS2, IP6K2, IP6K3, IPPK, IRX5, IST1, ITCH, ITGB6, ITGBL1, JAG1, JARID2, JMJD1C, KANK1, KAT6B, KATNAL1, KCNA1, KCNA5, KCNB1, KCNJ2, KCNK10, KCNK2, KCNQ5, KDM7A, KIAA1328, KIAA1549L, KIF13A, KIF26A, KIF3A, KIF3C, KIF5B, KIT, KLF12, KLF6, KLF9, KLHDC10, KLHL15, KLHL28, KLHL3, KPNA1, KPNA5, KPNA6, LAP3, LARP7, LCOR, LCORL, LDLRAD4, LEPROTL1, LGI2, LHFPL2, LHX1, LHX9, LIN7C, LMTK2, LONRF3, LPAR6, LRP12, LRP1B, LRRC4C, LRRTM2, LZIC, MAFB, MAGI1, MAGI3, MALSU1, MAN1A1, MAP2, MAP2K1, MAP3K4, MAP3K7, MAP4K3, MAP4K4, MARCHF2, MARCHF5, MARCHF7, MARF1, MARK1, MB21D2, MBNL3, MBOAT2, MCM6, MCMBP, MDM4, MED26, MEIS2, MELK, MEOX2, MET, METRNL, METTL8, MICAL3, MIER1, MINDY2, MITF, MLH1, MLLT3, MMP10, MNT, MOB4, MOSMO, MOSPD2, MPP7, MPPED2, MSANTD4, MSI2, MSL2, MSN, MSRB3, MTF1, MTM1, MTMR12, MTMR4, MTSS1, MYB, MYCN, MYH10, MYO1E, MYT1L, NAA35, NABP1, NACC2, NALF1, NAMPT, NAV2, NCAM1, NCK2, NCKAP1, NCOA3, NCOA6, NDFIP2, NDRG1, NEK1, NEK7, NETO1, NEXMIF, NGFR, NHLH2, NHS, NIBAN1, NIPSNAP2, NKX2-1, NLGN1, NLGN4X, NLK, NMNAT2, NOC3L, NOL4, NOS1, NOS1AP, NOTCH1, NPAS3, NRCAM, NRG1, NRIP1, NRN1, NRP2, NRXN3, NSG1, NTM, NTN1, NTNG2, NTRK2, NUP54, OBI1, ODF2L, OLFM1, ONECUT2, ORC4, OSBPL11, OSBPL3, OTUD6B, PABIR2, PACS2, PAK2, PAK3, PALM2AKAP2, PALS1, PANK1, PAPPA, PARD6B, PATJ, PAX6, PAXIP1, PBX4, PCDH18, PCDH20, PCDHB16, PCGF3, PCGF5, PCSK9, PDE3A, PDE4D, PDGFD, PDGFRA, PDIA6, PDS5B, PDZRN4, PEAK1, PEDS1, PEDS1-UBE2V1, PFN2, PGAP1, PGK1, PGM5, PGRMC2, PHF14, PHF19, PHIP, PHOX2B, PIK3CA, PIK3CB, PIP4P2, PITPNB, PKNOX1, PLCB1, PLCL1, PLCL2, PLEKHA6, PLS1, PLXDC2, PNPLA8, PNRC1, POLDIP3, POSTN, POU6F2, PPARGC1B, PPCS, PPM1A, PPM1H, PPM1L, PPP1R12A, PPP1R15B, PPP2R5C, PPP2R5E, PPP4R3A, PPP6R3, PRDM1, PRELID3B, PRICKLE1, PRKAR1A, PRKAR2B, PRKCE, PROSER1, PRPF38A, PRPF39, PRSS23, PSMA4, PSMA6, PSME4, PTBP1, PTCH1, PTEN, PTER, PTGR3, PTPN11, PTPN12, PTPN3, PTPRT, PTX3, PUM1, PUM2, PXYLP1, PYGO1, QKI, QSER1, RAB14, RAB28, RAB5A, RAB8B, RABL6, RAC3, RAD21, RAD51AP2, RAD54B, RAI14, RAI2, RALA, RALGAPB, RALYL, RANBP1, RASSF3, RBFOX1, RBM15, RBM22, RBM24, RBMS3, RBPJ, RC3H1, RCOR3, RDH10, RECK, REEP1, RELN, REPS1, REST, REV1, RFK, RGP1, RHOBTB1, RHOC, RIF1, RIMBP2, RIMKLB, RLIM, RND3, RNF145, RNF150, RNF152, RNF166, RNF20, RNF24, RNF6, RNFT1, RO60, ROCK1, RORA, RORB, RPL11, RPL36A-HNRNPH2, RPP14, RPRD1B, RPS20, RPS6KA5, RPS6KB1, RPS6KC1, RRAGD, RSPO2, RTF1, RTN1, RUNX1, S1PR1, SACM1L, SALL1, SALL4, SAR1B, SATB1, SBF2, SBNO1, SCML1, SCML2, SCYL2, SDF4, SEC31B, SECISBP2L, SEPTIN4, SEPTIN7, SERPINB5, SETBP1, SETD9, SFMBT2, SFPQ, SGK1, SH2D3C, SH3RF1, SHISA2, SHISA6, SHISA9, SHOC2, SIAH3, SIK1, SIK2, SIX4, SLC12A2, SLC1A2, SLC1A3, SLC23A2, SLC24A4, SLC25A13, SLC25A2, SLC25A36, SLC25A46, SLC25A6, SLC35B2, SLC38A1, SLC38A2, SLC39A9, SLC44A5, SLC45A4, SLC4A10, SLC4A4, SLC52A3, SLC5A3, SLC5A7, SLC7A14, SLIT3, SLITRK1, SLITRK4, SLITRK5, SMAD1, SMAD6, SMAD7, SMAP1, SMCO4, SMIM13, SMURF1, SNAI1, SNAI2, SNAP91, SNRPD1, SNTG1, SNX10, SNX13, SOBP, SOCS4, SOCS5, SOCS6, SOWAHC, SOX11, SOX5, SOX6, SPAG9, SPEN, SPIN1, SPIRE2, SPOPL, SPR, SPRED2, SPSB1, SPTY2D1, SREK1, SRSF6, SSBP2, ST13, ST7L, STAM, STIMATE, STK26, STK39, STMN2, STOX2, STRN3, STX7, STXBP5, SULF1, SULT4A1, SUZ12, SYNCRIP, SYNPR, TAB3, TAF1L, TAF2, TAFA5, TARDBP, TASP1, TBCEL, TBL1X, TBL1XR1, TBX20, TCF12, TCFL5, TCIM, TCIRG1, TEAD1, TENM2, TENM3, TENT4B, TES, TET1, TET2, TFDP1, TGFBR3, THBS1, THSD4, TIAL1, TLE3, TM2D3, TMEFF2, TMEM131, TMEM132B, TMEM150C, TMEM164, TMEM196, TMEM65, TMEM70, TMEM9B, TMTC1, TMTC2, TNPO1, TNRC6C, TOB1, TOB2, TOPORS, TOR4A, TOX, TPBG, TPCN1, TRAF3, TRIM2, TRIO, TRPC1, TRPC4, TRPM7, TSC1, TSHZ2, TSHZ3, TSNAX, TUBB, TUBB3, TUT7, TXN2, UBA2, UBE2N, UBE2R2, UBE2V1, UBL3, UBN1, UBR1, UBR5, UBXN2B, USO1, USP24, USP25, USP31, USP47, USP49, USP7, UTRN, VAMP4, VAPA, VAPB, VAV3, VCAN, VGLL2, VPS4B, VPS50, VSNL1, WAC, WDR37, WDR44, WSB1, WWC2, WWTR1, XKR4, XKR6, XPR1, YAF2, YTHDF1, YWHAB, YWHAG, ZBTB21, ZBTB33, ZBTB34, ZBTB39, ZBTB41, ZBTB42, ZBTB44, ZBTB8A, ZC3H12B, ZC3H13, ZC3H15, ZCCHC2, ZCCHC24, ZEB1, ZFHX3, ZFR, ZIC1, ZIC3, ZIC4, ZMYM2, ZNF207, ZNF318, ZNF385D, ZNF516, ZNF618, ZNF652, ZNF682, ZNF800, ZNRF3, ZRANB2, ZSWIM6
Column: 41598_2024_54915_MOESM3_ESM.xlsx-miR-142-5p-Ortholog_of_target_gene

Paper: PMC10884404 (part 1 of 2)
